Paper: PMC10860974
Source: Rummagene, which extracts columns of genes from supplementary tables. Genes are given as human symbols even where the study used another organism, and not in the table's order.

Column: medi-103-e36448-s005.docx-0-gene
Genes (65): ELAVL3 KHDC1L INSM1 SMC1B DSC1 TLX3 CELF4 DMRT1 GNAT1 ENPP6 CRIP3 DLX2 WDR87 FOLR3 RFC5 KIF22 SLC18A1 STMN1 CTAG2 RNF17 IRX6 KLHL35 SLC7A3 HMX2 TMSB15A GBX1 NEFH ANKRD34B LIPN C1orf105 SH3GL2 PCK1 CCNA1 LCE3E DSCAM CCL1 CGA RNF212 RBFOX1 MCM6 KIF25 FCRL4 OTP RLN2 FAM25C CHRNA2 OR2H2 CNPY1 TLX2 FDCSP LDHC GMNN RLBP1 SYCP2 CES5A SMPX DDX25 UNC93A PLD5 BPIFC TCP11 CBY3 SALL3 CENPM HMSD

Column: medi-103-e36448-s006.docx-0-Gene
Genes (11): CHRNA2 CRIP3 C1orf105 FDCSP TLX3 RNF212 CTAG2 CGA CCL1 NEFH ENPP6
